Paper: PMC7795330
Source: Rummagene, which extracts columns of genes from supplementary tables. Genes are given as human symbols even where the study used another organism, and not in the table's order.

Column: ijms-22-00134.nxml--Target
Caption: has low (μM range) binding affinities to CB1 or CB2 receptor orthosteric binding sites (**Table 1**)  Cannabidiol (CBD) binding profiles in in vitro binding assays for the receptors or functional molecules involved in drug abuse and addictionCB1NAMCB2Inverse agonistPartial agonistGPR55TRPV1FAAH5-HT1AD2MOR & DOR
Genes (7): DIO2, FAAH, TRPV1, STAC3, CNR2, GPR55, CNR1
